Paper: PMC13682825
Source: Rummagene, which extracts columns of genes from supplementary tables. Genes are given as human symbols even where the study used another organism, and not in the table's order.

Column: v1.xml-Table_1-Target
Genes (23): PTPN11, TGFBR1, ERBB2, PTGER4, KIF18A, SMARCA2, CLEC2D, WEE1, ATR, SMO, IRAK4, MCL1, KRAS, CDK2, LILRB4, EGFR, CDK4, CCR8, DKK1, BRD4, KDR, ERBB3, TF
